Paper: PMC12300560
Source: Rummagene, which extracts columns of genes from supplementary tables. Genes are given as human symbols even where the study used another organism, and not in the table's order.

Column: viruses-17-00903.nxml-Table_3-Interactive_Host_Proteins_Associated_with_EBV_Reactivation
Genes (8): CUL2, EIF4H, EXOSC3, HDAC2, IDE, PTGES2, RAP1GDS1, SUN2
